Gene lists read by software from the paper's tables and supplementary files (Rummagene). Names were converted to human gene symbols, whatever the organism studied; row order is not kept.

Genes (5): SUOX, TARBP1, TNP2, TYK2, UBLCP1
Column: MGG3-10-e1858.nxml--Gene_2
Caption: We performed the interactions of variants with p < 5 × **1**  Interaction analysis in exome and targeted sequencing dataTYK2TNP2UBLCP1TARBP1SUOX

Paper: PMC9034666
